Paper: PMC9887825
Source: Rummagene, which extracts columns of genes from supplementary tables. Genes are given as human symbols even where the study used another organism, and not in the table's order.

Column: 12920_2023_1445_MOESM2_ESM.csv--symbol
Caption: 484 ferroptosis-related genes (FRGs), including Driver; Suppressor; and Marker, was obtained from the FerrDb V**2**  Additional file 2: Suppressor in ferroptosis-related genes
Genes (196): NCOA3, DAZAP1, PRDX6, ABHD12, NR4A1, TXN, CREB5, ISCU, ACSL3, SIAH2, PROM2, HSF1, ASAH2, GOT1, NFS1, PARP12, AKR1C2, ETV4, NT5DC2, ENO3, SLC3A2, VCP, MAPKAP1, PLIN2, SIRT6, NR5A2, PARP4, CISD1, TFAP2A, CA9, FANCD2, SREBF1, BRD4, RPTOR, ATF2, CDKN1A, FADS2, ZFP36, PTPN18, GDF15, FGF21, IL6, GSTM1, GCLC, AKT1S1, KDM4A, PRKAA2, HELLS, SRSF9, NF2, TP53, OTUB1, FH, LCN2, BMAL1, PEDS1, RICTOR, PARP10, TYRO3, MS4A15, DECR1, FTL, NUPR1, BRD2, SOX2, RBMS1, PIK3CA, MEF2C, TMSB4Y, PRDX1, HCAR1, ECH1, MPC1, PARP11, TMBIM4, USP11, CP, FZD7, PARP8, MTOR, TERT, EZH2, SLC7A11, CISD2, PIR, FTH1, HSPB1, G6PD, SUV39H1, SLC40A1, CHMP1A, SIRT1, TFRC, HSPA5, SIRT3, PARP3, TRIB2, PARP16, CREB3, PARP15, BEX1, AHCY, PARP14, ADIPOQ, TMSB4X, GCH1, NEDD4, PARP9, P4HB, VDR, NEDD4L, SIRT2, TFAM, PROK2, MARCHF5, PARP6, TP63, BCAT2, COPZ1, STK11, PARP2, PARK7, LAMP2, AIFM2, GPX4, JUN, FXN, SLC16A1, RB1, FNDC5, KIF20A, CBS, ATF4, CHMP5, AKR1C1, PLA2G6, ALDH3A2, PDK4, GLRX5, SESN2, HMOX1, AR, MLST8, SENP1, MUC1, MTF1, DHODH, CDH1, PANX2, PPARD, BRD3, TF, RELA, CAMKK2, PPARA, CDC25A, CHMP6, PPP1R13L, RRM2, ARF6, FURIN, KDM3B, VDAC2, AKR1C3, ADAMTS13, FTMT, RARRES2, PRR5, SCD, CREB1, STAT3, MT1G, NFE2L2, CISD3, ABCC5, NQO1, CD44, PML, SQSTM1, GALNT14, NOS2, SREBF2, ENPP2, KLHDC3, MGST1, USP35, ACOT1, CAV1, FABP4, SRC, PDSS2, PARP1, SMPD1, IDH2, HIF1A, BRDT

Column: 12920_2023_1445_MOESM2_ESM.csv--hgncid; 12920_2023_1445_MOESM2_ESM.csv--ensgstable
Caption: 484 ferroptosis-related genes (FRGs), including Driver; Suppressor; and Marker, was obtained from the FerrDb V**2**  Additional file 2: Suppressor in ferroptosis-related genes
Genes (198): SESN2, KIF20A, IL6, PIR, CISD2, FABP4, TMSB4Y, NQO1, CREB1, CDKN1A, AKR1C1, HELLS, PARK7, CA9, ATF4, HCAR1, USP11, SQSTM1, PROK2, FGF21, CISD3, PPARD, SUV39H1, MGST1, ENPP2, PARP14, RB1, AKR1C3, PIK3CA, VDR, PLA2G6, RARRES2, KDM3B, FANCD2, SIRT6, AKR1C2, MTOR, PARP3, SLC40A1, TFAP2A, RNF113A, COPZ1, PLIN2, TTBK2, PRDX1, SMPD1, CP, CD44, PARP12, ENO3, ASAH2, SENP1, PARP2, PEDS1, NCOA3, G6PD, TERT, FTH1, AHCY, LAMP2, CISD1, GDF15, GALNT14, FXN, AKT1S1, PARP11, TXN, FNDC5, FTMT, NOS2, GPX4, SLC3A2, SREBF2, HSF1, USP35, TP63, RPTOR, ISCU, ZFP36, SIRT3, BRD4, FURIN, CREB3, GSTM1, CAV1, CHMP6, ACOT1, JUN, PARP9, VCP, MARCHF5, BEX1, NUPR1, NFS1, STAT3, SLC16A1, BCAT2, NR5A2, FTL, SIAH2, FH, MT1G, DECR1, SCD, GOT1, MAPKAP1, RICTOR, GCH1, ADAMTS13, BRDT, TP53, HMOX1, PARP16, FADS2, ALDH3A2, ETV4, CDC25A, SIRT1, ACSL3, GLRX5, PROM2, VDAC2, PANX2, MLST8, OTUB1, PARP10, TF, P4HB, KLHDC3, PPP1R13L, AIFM2, MTF1, BRD3, AR, PARP4, LCN2, TFAM, PRR5, ARF6, ECH1, CAMKK2, TFRC, CHMP5, TYRO3, NEDD4, EZH2, TMSB4X, SIRT2, PDK4, CBS, DAZAP1, PRKAA2, HIF1A, ATF2, NFE2L2, NF2, SLC7A11, ABHD12, SRC, PDSS2, KDM4A, STK11, PARP6, HSPA5, IDH2, PARP8, PTPN18, TMBIM4, SREBF1, MPC1, TRIB2, RBMS1, CREB5, MEF2C, CHMP1A, FZD7, MS4A15, PRDX6, PARP1, BMAL1, DHODH, PPARA, NEDD4L, RRM2, SRSF9, GCLC, ABCC5, CDH1, ADIPOQ, NT5DC2, PML, RELA, BRD2, NR4A1, PARP15, SOX2, HSPB1, MUC1

Column: 12920_2023_1445_MOESM3_ESM.csv--symbol; 12920_2023_1445_MOESM3_ESM.csv--hgncid; 12920_2023_1445_MOESM3_ESM.csv--ensgstable
Caption: specific symbol of these genes are shown in the Additional files 1, 2, and **3**  Additional file 3: Marker in ferroptosis-related genes
Genes (9): NFE2L2, FTH1, TF, CHAC1, HSPB1, TFRC, SLC40A1, PTGS2, GPX4

Column: 12920_2023_1445_MOESM1_ESM.csv--symbol
Caption: genes (FRGs), including Driver; Suppressor; and Marker, was obtained from the FerrDb V2 (http://www.zhounan.org/ferrdb/current/) [**1**]  Additional file 1: Driver in ferroptosis-related genes
Genes (236): AQP3, TF, CFL1, WIPI2, KEAP1, LPIN1, ACVR1B, MAPK14, NRAS, SIRT1, MTCH1, CYBB, ELAVL1, POM121L12, HIF1A, TNFAIP3, CLTRN, SMAD7, ULK2, NOX3, IFNA8, BAP1, BECN1, NOX4, FOXO4, USP11, NCOA4, SLC11A2, ALOX15, NR1D1, MLLT1, AMN, METTL14, EMC2, GSK3B, ATG4D, LPCAT3, SNX5, CDCA3, PTEN, ATF4, AEBP2, IFNA16, NR1D2, GOT1, TGFB1, ZEB1, PRKAA1, GJA1, YY1AP1, MAPK3, CIRBP, ACO1, EGLN2, DUOX1, ACSL1, LONP1, TBK1, CCDC6, PIK3CA, TLR4, IFNA4, TTPA, WIPI1, CYP4F8, GABARAPL1, FLT3, TRIM46, BID, CYB5R1, YTHDC2, FADS1, MDM4, CTSB, IFNA21, FBXW7, HMGB1, SCP2, MMD, CPEB1, ULK1, KDM5C, IDO1, EGR1, LYRM1, PEX3, GABARAPL2, SNX4, PGD, DLD, MAP3K14, SAT1, WWTR1, EPAS1, PHF21A, MYCN, TOR2A, TFRC, SLC38A1, SMPD1, INTS2, AQP8, ALOX15B, IFNG, SIRT3, VDAC2, IFNA17, SLC1A5, ELOVL5, PPARG, ALOX12B, CS, PRKCA, MAPK8, PRKAA2, LIG3, KMT2D, TSC1, DCAF7, STING1, ATM, ACSL4, MICU1, RPL8, TGFBR1, YAP1, DPEP1, KLF2, PEX12, BRPF1, DUOX2, IFNA1, CHAC1, BACH1, TP53, ALOX5, IFNA6, LGMN, SLC39A7, CD82, IFNA10, TIMP1, MTDH, GSTZ1, TAFAZZIN, CDO1, DDR2, ATP5MC3, CDKN2A, NDRG1, ALOX12, SMG9, MAP1LC3A, MIOX, ADAM23, TRIM26, ATG13, ACADSB, GLS2, ATF3, MAP3K11, ACSF2, MAPK9, TRIM21, MDM2, PEX10, MIB2, PIEZO1, COX4I2, IFNA7, ATG3, CYGB, AGPS, QSOX1, CHP1, OSBPL9, AGPAT3, NOX1, ANO6, IL6, CGAS, PHKG2, FAR1, KDM5A, KDM6B, MYB, AQP5, GPAT4, DPP4, LCE2C, BRD7, NOX5, IREB2, SOCS1, HDDC3, ATG5, IDH1, HMOX1, MAPK1, PANX1, SLC25A28, LIFR, HRAS, ALOXE3, TFR2, POR, DNAJB6, ATG16L1, PEBP1, FADS2, SNCA, IFNA5, MFN2, SELENOI, PTPN6, IFNA14, IL1B, USP7, PEX6, G6PD, IFNA2, CARS1, MIB1, PGRMC1, EGFR, SLC7A11, PEX2, HILPDA, GRIA3, TIMM9, SLC39A14, ATG7, PAQR3, ABCC1, IFNA13, KRAS

Column: 12920_2023_1445_MOESM1_ESM.csv--hgncid
Caption: genes (FRGs), including Driver; Suppressor; and Marker, was obtained from the FerrDb V2 (http://www.zhounan.org/ferrdb/current/) [**1**]  Additional file 1: Driver in ferroptosis-related genes
Genes (235): IL6, CYGB, SLC11A2, QSOX1, SLC39A14, TAFAZZIN, BACH1, TIMP1, MAP1LC3A, KMT2D, NCOA4, CDCA3, DPEP1, MLLT1, ATF4, FBXW7, PEX6, ACSF2, HILPDA, LONP1, GSK3B, FLT3, AMN, PRKAA1, IFNA21, CHP1, FAR1, TBK1, LPCAT3, CYB5R1, SOCS1, AQP5, EGLN2, COX4I2, G6PD, SLC7A11, IDH1, MAPK1, CLTRN, ADAM23, YY1AP1, SMG9, NR1D2, ACADSB, WWTR1, CDKN2A, PPARG, RPL8, TLR4, HMGB1, CYBB, BID, SLC1A5, PEX10, ELAVL1, AQP3, NOX1, AGPS, NOX5, TFR2, NRAS, ATG16L1, TNFAIP3, SNCA, IFNA1, AGPAT3, POM121L12, CPEB1, DDR2, ATG4D, DPP4, PEX12, MAPK9, PANX1, PAQR3, ATP5MC3, MAPK14, PHKG2, KEAP1, TRIM21, PTEN, LIG3, CCDC6, GPAT4, BECN1, CYP4F8, SLC39A7, GRIA3, ATG3, ACVR1B, LPIN1, IFNA16, TFRC, MAPK3, YTHDC2, IFNA17, ATM, CARS1, ACO1, HMOX1, EMC2, HIF1A, PHF21A, SNX4, IL1B, GSTZ1, BRD7, YAP1, ANO6, CGAS, KRAS, IFNA2, SMAD7, IFNA14, IFNA5, PTPN6, PEBP1, IFNA8, GABARAPL2, ELOVL5, GLS2, MTCH1, TGFB1, NDRG1, ABCC1, DUOX2, ZEB1, IFNA10, KDM5A, GJA1, MYCN, MIOX, FADS2, ATG5, TGFBR1, MTDH, KDM5C, GOT1, ATF3, MAP3K11, HDDC3, DUOX1, CTSB, MDM4, PRKCA, SMPD1, STING1, USP11, ALOX15, HRAS, MFN2, BRPF1, SIRT1, IDO1, PEX3, SAT1, TP53, SLC25A28, DNAJB6, ALOX15B, ALOXE3, PIEZO1, ULK1, CS, METTL14, DLD, PEX2, GABARAPL1, LGMN, MIB2, TRIM46, NR1D1, PRKAA2, EGFR, CDO1, AQP8, MYB, MMD, LYRM1, OSBPL9, DCAF7, IFNA6, IFNG, ACSL4, USP7, MICU1, TOR2A, MAPK8, CFL1, TTPA, MAP3K14, BAP1, POR, NOX3, IREB2, TIMM9, WIPI1, IFNA13, TSC1, PGD, CHAC1, ACSL1, TRIM26, AEBP2, CIRBP, KDM6B, LCE2C, ATG7, EGR1, TF, LIFR, PGRMC1, IFNA7, INTS2, PIK3CA, ULK2, WIPI2, ATG13, CD82, SNX5, FADS1, ALOX5, KLF2, MIB1, VDAC2, FOXO4, ALOX12B, EPAS1, SIRT3, IFNA4, NOX4, SLC38A1, ALOX12, MDM2, SCP2

Column: 12920_2023_1445_MOESM1_ESM.csv--ensgstable
Caption: genes (FRGs), including Driver; Suppressor; and Marker, was obtained from the FerrDb V2 (http://www.zhounan.org/ferrdb/current/) [**1**]  Additional file 1: Driver in ferroptosis-related genes
Genes (234): FADS1, PGRMC1, PHKG2, CDKN2A, MLLT1, TNFAIP3, USP11, TIMM9, PEBP1, EPAS1, PEX12, SMPD1, BAP1, LPIN1, GOT1, MDM2, PEX3, NR1D2, IFNA1, PIK3CA, ALOX15B, AQP3, EMC2, TRIM26, MTCH1, EGR1, YY1AP1, LIG3, SAT1, ATG16L1, TGFB1, GSK3B, ATG4D, MIB1, LCE2C, EGLN2, GRIA3, PRKAA1, HMGB1, SIRT1, MTDH, IFNG, CHAC1, PRKCA, CS, CDO1, IFNA5, LONP1, MAPK1, NOX3, PAQR3, PTEN, SMG9, TRIM46, IL6, ALOX15, MIB2, IFNA10, OSBPL9, ATP5MC3, MIOX, SLC25A28, CPEB1, MAPK9, MAP3K14, IFNA8, CDCA3, BRPF1, MYB, IFNA17, ABCC1, IL1B, ATM, MYCN, FAR1, RPL8, IFNA6, EGFR, GLS2, SNX4, TFR2, BACH1, LPCAT3, IFNA16, CYP4F8, CIRBP, PRKAA2, MAP3K11, SLC11A2, IDO1, MAPK8, DNAJB6, SMAD7, TLR4, PEX10, KDM5C, POR, LGMN, NOX1, SLC39A7, BID, SNCA, KLF2, ULK1, NDRG1, LIFR, MDM4, CARS1, AMN, IREB2, MAP1LC3A, TAFAZZIN, NR1D1, CYB5R1, ELOVL5, SLC1A5, AQP8, CTSB, GPAT4, FADS2, ACO1, ULK2, TTPA, GABARAPL2, ATG3, KDM5A, SNX5, DDR2, DLD, ACSL4, IDH1, ALOXE3, TP53, METTL14, TIMP1, SOCS1, ADAM23, DUOX2, FLT3, NOX4, CHP1, HILPDA, ACADSB, TRIM21, MAPK3, AEBP2, ATG13, ATF3, KMT2D, HDDC3, AGPAT3, WIPI2, CGAS, NRAS, PGD, INTS2, SLC39A14, KDM6B, ACSL1, ZEB1, HMOX1, WIPI1, COX4I2, IFNA14, FOXO4, DCAF7, ACSF2, WWTR1, TSC1, TFRC, MICU1, POM121L12, PEX2, GJA1, IFNA2, GABARAPL1, ATG7, CLTRN, G6PD, SIRT3, ALOX5, NCOA4, CFL1, MAPK14, TF, ATG5, DPP4, ELAVL1, MMD, HIF1A, KRAS, CYBB, FBXW7, YAP1, IFNA7, ANO6, LYRM1, IFNA21, DPEP1, ALOX12, PTPN6, VDAC2, HRAS, ATF4, AGPS, QSOX1, KEAP1, PIEZO1, BECN1, TBK1, MFN2, TOR2A, SCP2, ALOX12B, USP7, PANX1, SLC7A11, YTHDC2, ACVR1B, CD82, TGFBR1, SLC38A1, DUOX1, PHF21A, GSTZ1, STING1, AQP5, PEX6, PPARG, IFNA13, CYGB, BRD7, CCDC6, IFNA4
